Source: Rummagene, which extracts columns of genes from supplementary tables. Genes are given as human symbols even where the study used another organism, and not in the table's order.

Genes (7): LMNA MYL4 SCN5A NPPA PITX2 DMD DMPK
Column: fcvm-07-00011.nxml--Gene
Caption: diseases such as: Brugada Syndrome, genetic AF syndromes (PITX2 gene), and genetic muscular dystrophies. **Table 1**  Primary and secondary genetic inputs into atrial cardiomyopathyPRIMARY GENETIC INPUTSMYL4NPPASECONDARY GENETIC INPUTSSCN5APITX2DMDDMPKLMNA

Paper: PMC7039862
